Paper: PMC9947311
Gene lists read by software from the paper's tables and supplementary files (Rummagene). Names were converted to human gene symbols, whatever the organism studied; row order is not kept.

Column: main.nxml--Description
Caption: validated the relationship between AGAP2 and most immune marker sets after adjusting the purity (**Table 2**)  Correlation analysis between AGAP2 and markers of immune cells in TIMERCD8 + T cellCD8BT cell (general)CD3ECD2B cellCD79AMonocyteCSF1RTAMCD68IL10M1 MacrophageIRF5PTGS2M2 MacrophageVSIG4MS4A4ANeutrophilsITGAMCCR7KIR2DL1KIR2DL3KIR2DL4KIR3DL1KIR3DL2KIR3DL3KIR2DS4Dendritic cellHLA-DQB1HLA-DRAHLA-DPA1CD1CNRP1ITGAXTh1STAT4STAT1IFNG(IFN-γ)TNF(TNF-α)Th2STAT6STAT5AIL13TfhIL21Th17IL17ATregCCR8STAT5BTGFB1(TGFβ)T cell exhaustionCTLA4LAG3TIM-3GZMB
Genes (39): CCR7, CCR8, CD1C, CD2, CD3E, CD68, CD79A, CD8B, CSF1R, CTLA4, GZMB, HLA-DPA1, HLA-DQB1, HLA-DRA, IL10, IL13, IL17A, IL21, IRF5, ITGAM, ITGAX, KIR2DL1, KIR2DL3, KIR2DL4, KIR2DS4, KIR3DL1, KIR3DL2, KIR3DL3, LAG3, MS4A4A, NRP1, PTGS2, STAT1, STAT4, STAT5A, STAT5B, STAT6, STIM1, VSIG4
